Paper: PMC9300285
Source: Rummagene, which extracts columns of genes from supplementary tables. Genes are given as human symbols even where the study used another organism, and not in the table's order.

Column: OMCL2022-2153996.nxml--Gene
Genes (5): ATF2, EGFLAM, ATF3, ATF6, ATF4
